Gene lists read by software from the paper's tables and supplementary files (Rummagene). Names were converted to human gene symbols, whatever the organism studied; row order is not kept.

Genes (37): ACTB, ATAD3A, DPYSL5, ELAVL1, H1-4, H2AC14, H2BC13, H3C15, H4C1, HNRNPA2B1, HNRNPC, HNRNPF, HNRNPH1, HNRNPM, HSPA8, HSPD1, KRT18, LMNB2, NPM1, NUCLEOLIN, PABPN1, PTBP1, RALY, RBMX, RPL22, RPS14, RPS16, RPS17, RPS18, RPS19, RPS3, RPS4X, TUBA1C, TUBB, TUBB4B, UBA52, VIM
Column: mmc1.pdf-7-Protein

Genes (42): ALYREF, ATP5F1A, CEP128, CLTB, DDX47, DLST, DSC2, EEF2, EIF4A1, EIF4A3, ETFA, FBL, GCN1, HNRNPK, HNRNPUL2, HSP90AB1, HSPA5, HSPA9, KDM4B, LMNA, LMNB1, LYZ, MATR3, MYH9, NOC4L, NPM3, PABPC1, PDLIM1, PHGDH, PLEC, PSMD13, PUF60, RAN, RBBP4, RBM14, RCC1, RPLP0, RPS3A, RPS5, SMARCA5, SOWAHB, ZNF326
Column: mmc1.pdf-8-CHTOP

Genes (5): DBN1, HNRNPU, MYH10, RPL18, TTLL11
Column: mmc1.pdf-9-HNRNPH3

Genes (29): DHX15, DNAJB11, H2BC9, NPM1, PHF5A, RBM17, RPL13, RPL19, RPL24, RPL26, RPL7, RPL8, RPS11, RPS3A, RPS4X, RPS6, RPS8, SEPTIN2, SEPTIN7, SEPTIN9, SF3A1, SF3A3, SF3B1, SF3B2, SF3B5, SNRPA1, SRSF1, SRSF7, THRAP3
Column: mmc1.pdf-10-Protein

Genes (39): BCLAF1, CAVIN1, ERH, GPATCH11, H1-2, H1-4, H3-5, HNRNPA1, HNRNPA2B1, HNRNPU, IWS1, POLDIP3, RBM8A, RPL11, RPL17, RPL18, RPL18A, RPL21, RPL29, RPL35, RPL4, RPS13, RPS2, RPS9, SDF2, SDF2L1, SEPTIN10, SEPTIN11, SEPTIN6, SF3B3, SF3B6, SLC4A1AP, SNRPF, SRPK1, SRSF6, TJAP1, TRA2A, YBX1, YWHAQ
Column: mmc1.pdf-11-RPS24

Genes (40): AAK1, ATXN1L, ATXN2L, CHTOP, DDX56, EIF6, ETV6, H1-5, HNRNPA0, HNRNPA3, HNRNPD, HNRNPR, IL36G, ILF2, KIF23, KPNA2, LGALS7, MKI67, NUP107, PGAM5, PML, RACGAP1, RBM10, RBM14, RBM5, RPL15, RPL3, RPL7A, RPS5, SEPTIN8, SF3A2, SNRPB2, SNW1, SPECC1L, SRSF9, TJP2, U2SURP, WTAP, XRCC6, ZC3HAV1
Column: mmc1.pdf-12-FAU

Genes (40): AP2A1, CAPRIN1, CAVIN3, CHERP, DDX1, EIF4A3, FBL, FIP1L1, FXR1, HNRNPUL1, HP1BP3, HTATSF1, IGF2BP1, ILF3, MAP1B, MFAP1, NUP133, NUP155, NUP85, NUP98, PHF12, PRPF19, RBBP4, RBM39, RFC1, RNPS1, RPL6, RUVBL2, SF1, SLC25A5, SMTN, SNTB2, SUPT5H, TRIM28, TTC33, U2AF2, UPF1, WDR5, YARS1, YTHDF2
Column: mmc1.pdf-13-RBMX

Genes (15): CEP170, CIC, DDX18, GANAB, HNRNPL, MDC1, MTHFD1, NOTCH1, OGT, PRRC2C, RRBP1, SAFB, SRRM2, TRIO, ZFR
Column: mmc1.pdf-14-MTREX

Paper: PMC11277359
